Paper: PMC13616343
Source: Rummagene, which extracts columns of genes from supplementary tables. Genes are given as human symbols even where the study used another organism, and not in the table's order.

Column: ADVS-9999-e77868-s002.pdf-4-Code
Genes (5): ATP5PF, F2, F3, F5, F7
